Gene lists read by software from the paper's tables and supplementary files (Rummagene). Names were converted to human gene symbols, whatever the organism studied; row order is not kept.

Genes (20): PFN1 EEF1A1 TPI1 H4C1 ACTG1 GAPDH PGAM1 ENO1 TXN ANXA1 LDHA HSP90AA1 EIF5A HNRNPA1 HSPA1B CFL1 ANXA2 LDHB PPIA PKM
Column: biosensors-13-00241.nxml--Accession
Caption: **Table 1**  Information regarding the top eight most abundant secreted proteins in CNE1 and NP69 in different groupsP06733CFL1LDHBGAPDHPKMHNRNPA1PFN1PGAM1P62805ENO1HSP90AA1LDHAEEF1A1ACTG1PPIATXNH4C1ANXA1ANXA2HSPA1BEIF5ATPI1

Paper: PMC9954555
